Paper: PMC8624266
Source: Rummagene, which extracts columns of genes from supplementary tables. Genes are given as human symbols even where the study used another organism, and not in the table's order.

Column: jpm-11-01073.nxml--Cytokine
Caption: family. The receptors associated with each member of the cytokine family are summarised in **Table 1**  Members of the IL6-like cytokine family and their respective receptorsIL6IL11CLCCNTFCT1LIFNPNOSM
Genes (6): CLC, CNTF, IL11, IL6, LIF, OSM
